Source: Rummagene, which extracts columns of genes from supplementary tables. Genes are given as human symbols even where the study used another organism, and not in the table's order.

Genes (14): BDNF ADIPOR2 MC4R SH2B1 FTO NEGR1 PTER CTNNBL1 MAF KCTD15 MTMR9 SEC16B HMGA2 FAIM2
Column: 1471-2350-14-10.nxml--Gene
Caption: for quantitative traits, additive model was used, each SNP was coded 0, 1, and **2**  Analysis of association between SNPs and repeated measures of BMI z-scoreADIPOR2BDNFCTNNBL1FAIM2FTOHMGA2KCTD15MAFMC4RMTMR9NEGR1PTERSEC16BSH2B1

Paper: PMC3556300
